Paper: PMC12368266 (part 1 of 3)
Gene lists read by software from the paper's tables and supplementary files (Rummagene). Names were converted to human gene symbols, whatever the organism studied; row order is not kept.

Column: 41467_2025_62756_MOESM1_ESM.pdf-53-Unnamed_4
Genes (5): NDUFA13 NDUFA3 NDUFA8 NDUFB7 NDUFS5

Column: 41467_2025_62756_MOESM1_ESM.pdf-59-Unnamed_0
Genes (8): ATP5F1B COX4I1 COX5B NDUFA3 NDUFB10 NDUFB7 NDUFC2 SSBP1

Column: 41467_2025_62756_MOESM3_ESM.xlsx-TurboID-NES_result-Unnamed_1
Genes (588): AAGAB ABCF2 ABLIM1 ACLY ACTMAP ACTR2 ADAM17 ADAR ADD1 ADO AFAP1L1 AFDN AFF1 AFG2B AHNAK AHNAK2 AIF1L AKAP1 AKAP11 AKAP12 ALMS1 AMOT AMOTL1 AMPD2 ANAPC1 ANKLE2 ANKRD17 ANKRD28 ANKS1A ANO6 ANXA2 AP3S1 AP3S2 APBB1 APC ARAF ARCN1 ARFGAP1 ARFIP2 ARHGAP1 ARHGAP15 ARHGAP17 ARHGAP21 ARHGEF2 ARPP19 ASCC3 ATAD2 ATG2B ATG3 ATP6V1A ATXN10 ATXN2 ATXN2L AVEN BAG2 BAIAP2 BBS7 BCLAF1 BET1 BET1L BIRC6 BLTP2 BORA BORCS6 BRCC3 BTF3 BUD13 BZW2 C1orf198 C1orf21 C1orf50 CACYBP CALD1 CAMSAP1 CAMSAP3 CAP1 CAPN7 CASC3 CASP3 CBS CC2D1A CCDC102A CCDC120 CCDC124 CCDC138 CCDC28B CCDC43 CCDC50 CCNB1 CCNDBP1 CCT8 CCZ1 CD2AP CDC25C CDCA3 CDV3 CEP170 CEP350 CEP43 CEP89 CFAP298 CHMP4B CHMP5 CHORDC1 CISD2 CKAP2 CKAP4 CKB CLASP2 CLCC1 CLINT1 CLNK CLTCL1 CNN3 COBLL1 COMMD3 COPG2 COPZ1 CORO1C CORO7 CPSF3 CRACR2A CRYBG1 CSDE1 CSNK2B CSPP1 CSRP2 CTNNA1 CTTN CUEDC2 CUL4B CUX1 DAP DBNL DCLRE1A DCP1A DCTN1 DCTN4 DDRGK1 DDX20 DDX3X DDX46 DDX6 DENND4C DHX29 DHX36 DHX57 DHX9 DLG4 DLGAP5 DMXL1 DNM1L DOCK7 DRG2 DSG2 DSP DST DYNC1LI2 ECD ECHDC1 ECT2 EDF1 EEF1A1 EEF1B2 EEF2 EFHD2 EFL1 EIF2B1 EIF3A EIF3C EIF3D EIF4B EIF4G1 EIF4G2 EIF4G3 EIF5 EIF5B ELOA ELP4 EMD EML4 ENAH ENO1 ENPP1 ENSA EPB41 EPB41L1 EPB41L2 EPB41L3 EPRS1 EPS15 EPSTI1 ERBIN ERICH1 ESPL1 ESYT1 ESYT2 EXOC1 EXOC4 EXOSC10 FAM171A1 FAM50A FASN FGD1 FKBP3 FKBP8 FLNA FXR1 GAMT GAPDH GAPVD1 GCC2 GEMIN4 GEMIN5 GIGYF2 GLO1 GOLGA3 GOLGA5 GPATCH1 GPATCH4 GRIP1 GRK2 GTPBP1 GTSE1 H2BC4 H4C1 HARS1 HAUS3 HAUS8 HBS1L HDGFL2 HELLS HELZ HLCS HMCN1 HMMR HNRNPF HNRNPM HNRNPU HSP90AA1 HSP90AB1 HSPA1B HSPA4 HSPD1 HSPH1 HUWE1 IARS2 IBTK ILF3 IMPDH2 IPO7 IQCB1 IRS4 ITPK1 JAM3 JMY JPH1 JPT1 JPT2 KANK2 KHSRP KIAA1671 KIF11 KIF13A KIF16B KIF23 KLC1 KNTC1 KRT18 LARP1 LARP4 LARP4B LARS1 LBR LCP1 LIMA1 LIMCH1 LMTK2 LPP LRCH2 LRRC59 LRRFIP1 LSG1 LSM14A LTV1 LUZP1 MADD MAP1B MAP3K7 MAP4 MAP4K4 MAP4K5 MAP7 MAP7D2 MAP7D3 MAPRE1 MAPT MARCKS MARCKSL1 MARS1 MCCC1 MCM4 MIB2 MICAL3 MINK1 MKI67 MLXIP MON2 MPHOSPH9 MRE11 MTDH MTF1 MTFR1 MTR MTUS1 MUC16 MVB12A MXRA7 MYH9 MYO10 NAA30 NAE1 NAP1L4 NAV1 NCAPG NCAPH NDC1 NEDD1 NEK1 NEK9 NF2 NHSL1 NISCH NME2 NMT1 NONO NPM1 NRBF2 NRXN2 NSFL1C NUCLEOLIN NUDC NUDT12 NUDT5 NUFIP2 NUP98 OLA1 ORC2 ORC3 OSBPL6 OSBPL8 PABPC1 PABPN1L PAICS PAIP1 PAK2 PAK4 PALD1 PALM2AKAP2 PARP1 PATJ PATL1 PBK PC PCBP2 PCCA PCM1 PCMT1 PCNP PDAP1 PDCD5 PDLIM1 PDLIM3 PDLIM5 PDLIM7 PEX1 PEX14 PEX5 PFKM PGAM4 PGD PHACTR2 PHGDH PHLDB1 PI4KA PIK3AP1 PIP4K2A PKM PKN1 PKN2 PKN3 PLEC PLIN3 PLS3 PMS1 POP4 PPFIA1 PPID PPME1 PPP1CC PPP1R12A PPP1R2B PPP1R35 PPP3CA PRDX1 PRDX6 PRKDC PRR36 PRRC1 PRRC2A PRRC2B PRRC2C PSMC2 PSMC3 PSMD14 PSMD6 PSME1 PTCD3 PTPN1 PTPN12 PTPN9 PTTG1IP PYCR3 RAB11FIP1 RAB11FIP2 RAB21 RAB3GAP1 RABGAP1 RABGAP1L RABL3 RABL6 RAF1 RALGAPB RAN RANBP1 RANBP2 RANBP3 RANGAP1 RARS1 RBM10 RBM14 RBM17 RDX REEP5 REPS1 RNF114 ROCK1 RPA1 RPL14 RPL19 RPL24 RPL29 RPL4 RPL7A RPS2 RPS20 RRM2 RTN4 RUVBL1 RWDD4 SACK1B SACK1G SART1 SCP2 SCRIB SEC16A SEC22B SEC23IP SEC63 SEPTIN7 SEPTIN9 SERBP1 SF3B2 SH2D4A SH3GL1 SH3PXD2B SHANK2 SHC1 SKA3 SKIC2 SLCO4A1 SLK SMG9 SMN1 SNAP29 SNAP47 SNCA SNCAIP SNCB SND1 SNRPE SNX2 SNX5 SNX6 SNX9 SOD1 SORBS2 SOWAHC SPAG9 SPART SPATA2 SPTAN1 SQSTM1 SRGAP2 SRP54 SRP68 SRRM2 STAMBP STAMBPL1 STAT2 STAU2 STIM1 STIMATE STIP1 STK26 STMN1 STRN4 SUGP2 SUZ12 SYAP1 SYMPK SYNJ2 SYNRG TACC2 TACC3 TAF7 TAGLN2 TCOF1 TDRD3 TDRP TES TGS1 THRAP3 TJP2 TLN1 TMA7 TMOD3 TMPO TMSB4X TNK1 TNRC18 TOMM20 TRIM25 TRIP12 TSC22D4 TTC1 TTF2 TTI1 TUBA1B TUBGCP2 TUT4 TWF1 TXLNG UBA52 UBAC1 UBAP2L UBE2M UBE2V2 UBR4 UNC45A UNK USP10 USP45 USP7 UTRN VAMP3 VAPB VARS1 VIM VPS13C VPS4A WASHC2A WASL WDR41 WNK2 XIAP XRN1 YTHDC2 ZC3H14 ZC3H15 ZCCHC14 ZCCHC3 ZFP91 ZGRF1 ZMAT2 ZNF335 ZNF780B ZYX

Column: 41467_2025_62756_MOESM4_ESM.xlsx-LDBP-peptides_in_LDBP_samples-Unnamed_1
Genes (499): AADAC AARS2 AASS ABAT ABCB10 ABCB7 ABHD10 ABHD11 ACAA2 ACAD10 ACAD8 ACAD9 ACADM ACADSB ACADVL ACAT1 ACO2 ACOT1 ACOT9 ACSF2 ACSF3 ACSS1 ACSS3 ACTG1 ACTN4 ADO ADPRS AFG3L2 AGBL3 AK3 AK4 AKR7L ALAS1 ALDH18A1 ALDH1B1 ALDH2 ALDH4A1 ALDH5A1 ALDH7A1 ALKBH1 ANGEL2 ANXA2 ARG2 ARL2 ATAD3A ATP1A1 ATP5F1A ATP5F1B ATP5F1C ATP5F1D ATP5IF1 ATP5ME ATP5MG ATP5MK ATP5PB ATP5PD ATP5PF ATP5PO ATP6V1H ATPAF1 ATPAF2 BAG6 BCAT2 BCKDHA BCKDHB BCKDK BCS1L BLTP3B BPHL BRPF3 C1QBP C8orf82 CACNG4 CARS2 CBR4 CCDC51 CDK5RAP1 CHCHD1 CISD3 CLPP CLPX COASY COQ3 COQ5 COQ8A COQ8B COX4I1 COX5A COX5B COX7A2L COX7C CPNE3 CPS1 CPT2 CRAT CRIP2 CRYZ CS CUTA CYC1 CYP51A1 CYP7B1 D2HGDH DAP3 DARS2 DBT DGUOK DHRS2 DHTKD1 DHX30 DLAT DLD DLST DMAC2 DMAC2L DNAJA3 DRC7 DTYMK EARS2 ECH1 ECHDC1 ECHS1 ECI2 EIF3H EIF4A1 EIF5A ELAC2 ERAL1 ERH ETFA ETFB ETFRF1 ETHE1 FAHD1 FAM162A FARS2 FASTKD2 FASTKD4 FASTKD5 FDPS FDX1 FDX2 FDXR FECH FH FHIT FLAD1 FOXRED1 GADD45GIP1 GARS1 GATC GATD3 GCDH GCSH GFM1 GFM2 GLDC GLRX2 GLRX5 GLS GLUD1 GOT2 GPX1 GRIPAP1 GRPEL1 GRSF1 GSR GSTO1 GTPBP8 GUF1 GUK1 H2BC15 H4C1 HADH HADHA HADHB HAGH HARS2 HDHD3 HDHD5 HINT2 HMGCL HNRNPA1 HNRNPA2B1 HNRNPK HSD17B10 HSDL2 HSP90AA1 HSPA1A HSPA9 HSPD1 HSPE1 IARS2 IDH2 IDH3A IDH3B IDH3G IMMT ISCU ISOC2 ITIH3 IVD KARS1 KEAP1 KGD4 KIF20B L2HGDH LAP3 LARS2 LDHA LETM1 LIAS LONP1 LRPPRC LRRC10B LYRM2 LYRM7 MACROD1 MALSU1 MARS2 MBOAT1 MCAT MCCC2 MCU MCUB MDH2 ME2 METTL15 METTL17 METTL9 MFAP2 MGME1 MIEF1 MIPEP MMAB MMUT MPC2 MPST MRM3 MRPL1 MRPL10 MRPL11 MRPL12 MRPL13 MRPL14 MRPL15 MRPL16 MRPL19 MRPL2 MRPL20 MRPL21 MRPL22 MRPL23 MRPL24 MRPL27 MRPL28 MRPL3 MRPL30 MRPL32 MRPL33 MRPL34 MRPL35 MRPL36 MRPL37 MRPL38 MRPL39 MRPL4 MRPL40 MRPL41 MRPL44 MRPL45 MRPL46 MRPL49 MRPL52 MRPL54 MRPL55 MRPL9 MRPS10 MRPS11 MRPS12 MRPS15 MRPS16 MRPS17 MRPS18B MRPS18C MRPS2 MRPS22 MRPS23 MRPS24 MRPS25 MRPS26 MRPS27 MRPS28 MRPS30 MRPS31 MRPS34 MRPS35 MRPS5 MRPS6 MRPS7 MRPS9 MRS2 MSRB2 MT-ATP8 MT-CO1 MT-CO3 MT-ND1 MTERF3 MTERF4 MTHFD1L MTHFD2 MTIF2 MTIF3 MTNAP1 MTO1 MTPAP MTRES1 MTRF1L MTRFR MUC19 NAALAD2 NADK2 NDUFA10 NDUFA12 NDUFA2 NDUFA5 NDUFA6 NDUFA7 NDUFAB1 NDUFAF1 NDUFAF2 NDUFAF3 NDUFAF4 NDUFAF5 NDUFAF6 NDUFB11 NDUFB4 NDUFB6 NDUFB9 NDUFS1 NDUFS2 NDUFS3 NDUFS4 NDUFS6 NDUFS7 NDUFS8 NDUFV1 NDUFV2 NDUFV3 NENF NEXN NFS1 NFU1 NGRN NIPSNAP1 NIPSNAP2 NLN NME4 NNT NOA1 NSUN2 NSUN4 NT5DC2 NT5DC3 NTPCR NUB1 NUBPL NUDT1 NUDT19 NUDT6 NUDT8 OAT OGDH OSGEPL1 OXA1L OXCT1 OXSM PAM16 PARK7 PARL PARS2 PC PCCB PDE12 PDHA1 PDHB PDHX PDK1 PDK2 PDK3 PDP1 PDPR PITRM1 PLAGL1 PLPBP PMPCA PMPCB PNKD PNPO PNPT1 POLA1 POLDIP2 POLG POLRMT PPA2 PPIF PPP2R1A PPTC7 PRDX1 PRDX3 PREPL PRORP PTCD3 PTGES2 PTGR3 PTPMT1 PUS1 PYCR2 QTRT1 RARS2 RBFA RBMXL3 RCC1L REXO2 RHOA RPGRIP1L RPS10 RPUSD3 RTN4IP1 RUFY2 SARS2 SCO2 SDHA SDHAF2 SDHAF3 SDHB SETX SHMT2 SLC25A1 SLC25A11 SLC25A13 SLC25A16 SLC25A20 SLC25A22 SLC25A24 SLC25A3 SLC25A32 SLC25A5 SLC30A9 SOD2 SPG7 SPRYD4 SSBP1 STOML2 SUCLA2 SUCLG1 SUCLG2 SUPV3L1 TACO1 TAGLN2 TAMM41 TARS2 TFAM TFB2M THNSL1 TIMM44 TIMM50 TIMMDC1 TMEM65 TMEM70 TMLHE TOP1MT TRAP1 TRIT1 TRMT1 TRMT10C TRMT11 TRUB1 TSFM TST TTN TUBA4A TUFM TXN2 TXNRD2 U2AF1L4 UQCC1 UQCRB UQCRC1 UQCRC2 UQCRFS1 UQCRQ URB2 VARS2 VIM VWA8 WARS2 XPNPEP3 YARS2

Column: 41467_2025_62756_MOESM4_ESM.xlsx-LDBP-sites_in_LDBP_samples-Unnamed_1
Genes (488): AADAC AARS2 AASS ABAT ABCB10 ABCB7 ABHD10 ABHD11 ACAA2 ACAD10 ACAD8 ACAD9 ACADM ACADSB ACADVL ACAT1 ACO2 ACOT1 ACOT9 ACSF2 ACSF3 ACSS1 ACSS3 ACTG1 ACTN4 ADO ADPRS AFG3L2 AGBL3 AK3 AKR7L ALAS1 ALDH18A1 ALDH1B1 ALDH2 ALDH4A1 ALDH5A1 ALDH7A1 ALKBH1 ANGEL2 ARG2 ARL2 ATAD3A ATP1A1 ATP5F1A ATP5F1B ATP5F1C ATP5F1D ATP5IF1 ATP5ME ATP5MG ATP5MK ATP5PB ATP5PD ATP5PF ATP5PO ATP6V1H ATPAF1 ATPAF2 BAG6 BCAT2 BCKDHA BCKDHB BCKDK BCS1L BPHL BRPF3 C1QBP C8orf82 CARS2 CBR4 CCDC51 CDK5RAP1 CHCHD1 CISD3 CLPP CLPX COASY COQ3 COQ5 COQ8A COQ8B COX4I1 COX5A COX5B COX7A2L COX7C CPNE3 CPS1 CPT2 CRAT CRIP2 CRYZ CS CUTA CYC1 CYP51A1 CYP7B1 D2HGDH DAP3 DARS2 DBT DGUOK DHRS2 DHTKD1 DHX30 DLAT DLD DLST DMAC2 DMAC2L DNAJA3 DRC7 DTYMK EARS2 ECH1 ECHDC1 ECHS1 ECI2 EIF3H EIF4A1 EIF5A ELAC2 ERAL1 ERH ETFA ETFB ETFRF1 ETHE1 FAHD1 FAM162A FARS2 FASTKD2 FASTKD4 FASTKD5 FDPS FDX1 FDX2 FDXR FECH FH FHIT FLAD1 FOXRED1 GADD45GIP1 GARS1 GATC GATD3 GCDH GCSH GFM1 GFM2 GLDC GLRX2 GLRX5 GLS GLUD1 GOT2 GPX1 GRIPAP1 GRPEL1 GRSF1 GSR GSTO1 GTPBP8 GUF1 GUK1 H2BC15 H4C1 HADH HADHA HADHB HAGH HARS2 HDHD3 HDHD5 HINT2 HMGCL HNRNPA1 HNRNPA2B1 HNRNPK HSD17B10 HSDL2 HSP90AA1 HSPA1A HSPA9 HSPD1 HSPE1 IARS2 IDH2 IDH3A IDH3B IDH3G IMMT ISCU ISOC2 ITIH3 IVD KARS1 KEAP1 KGD4 KIF20B L2HGDH LAP3 LARS2 LDHA LETM1 LIAS LONP1 LRPPRC LRRC10B LYRM2 LYRM7 MACROD1 MALSU1 MARS2 MCAT MCCC2 MCU MCUB MDH2 ME2 METTL15 METTL17 METTL9 MFAP2 MGME1 MIEF1 MIPEP MMAB MMUT MPC2 MPST MRM3 MRPL1 MRPL10 MRPL11 MRPL12 MRPL13 MRPL14 MRPL15 MRPL16 MRPL19 MRPL2 MRPL20 MRPL21 MRPL22 MRPL23 MRPL24 MRPL27 MRPL28 MRPL3 MRPL30 MRPL32 MRPL33 MRPL34 MRPL35 MRPL36 MRPL37 MRPL38 MRPL39 MRPL4 MRPL40 MRPL41 MRPL44 MRPL45 MRPL46 MRPL49 MRPL52 MRPL54 MRPL55 MRPL9 MRPS10 MRPS11 MRPS12 MRPS15 MRPS16 MRPS17 MRPS18B MRPS18C MRPS2 MRPS22 MRPS23 MRPS24 MRPS25 MRPS26 MRPS27 MRPS28 MRPS30 MRPS31 MRPS34 MRPS35 MRPS5 MRPS6 MRPS7 MRPS9 MRS2 MSRB2 MT-ATP8 MT-CO1 MT-CO3 MT-ND1 MTERF3 MTERF4 MTHFD1L MTHFD2 MTIF2 MTIF3 MTNAP1 MTO1 MTPAP MTRES1 MTRF1L MTRFR MUC19 NAALAD2 NADK2 NDUFA10 NDUFA12 NDUFA2 NDUFA5 NDUFA6 NDUFA7 NDUFAB1 NDUFAF1 NDUFAF2 NDUFAF3 NDUFAF4 NDUFAF5 NDUFAF6 NDUFB11 NDUFB4 NDUFB6 NDUFB9 NDUFS1 NDUFS2 NDUFS3 NDUFS4 NDUFS6 NDUFS7 NDUFS8 NDUFV1 NDUFV2 NDUFV3 NENF NFS1 NFU1 NGRN NIPSNAP1 NIPSNAP2 NLN NME4 NNT NOA1 NSUN2 NSUN4 NT5DC2 NT5DC3 NTPCR NUB1 NUBPL NUDT1 NUDT19 NUDT6 NUDT8 OAT OGDH OSGEPL1 OXA1L OXCT1 OXSM PAM16 PARK7 PARL PARS2 PC PCCB PDE12 PDHA1 PDHB PDHX PDK1 PDK2 PDK3 PDP1 PDPR PITRM1 PLPBP PMPCA PMPCB PNKD PNPO PNPT1 POLA1 POLDIP2 POLG POLRMT PPA2 PPIF PPP2R1A PPTC7 PRDX3 PREPL PRORP PTCD3 PTGES2 PTGR3 PTPMT1 PUS1 PYCR2 QTRT1 RARS2 RBFA RBMXL3 RCC1L REXO2 RHOA RPGRIP1L RPS10 RPUSD3 RTN4IP1 RUFY2 SARS2 SCO2 SDHA SDHAF2 SDHAF3 SDHB SETX SHMT2 SLC25A11 SLC25A13 SLC25A16 SLC25A20 SLC25A24 SLC25A3 SLC25A32 SLC25A5 SLC30A9 SOD2 SPG7 SPRYD4 SSBP1 STOML2 SUCLA2 SUCLG1 SUCLG2 SUPV3L1 TACO1 TAGLN2 TAMM41 TARS2 TFAM TFB2M THNSL1 TIMM44 TIMM50 TIMMDC1 TMEM65 TMEM70 TMLHE TOP1MT TRAP1 TRIT1 TRMT1 TRMT10C TRMT11 TRUB1 TSFM TST TUBA4A TUFM TXN2 TXNRD2 U2AF1L4 UQCC1 UQCRB UQCRC1 UQCRC2 UQCRFS1 UQCRQ URB2 VARS2 VIM VWA8 WARS2 XPNPEP3 YARS2

Column: 41467_2025_62756_MOESM4_ESM.xlsx-HDBP-peptides_in_LDBP_samples-Unnamed_1
Genes (12): ATP5F1A BLTP3B CNTRL EIF3H HSPD1 ITIH3 MAD2L1BP MANF POLA1 PYCR2 SHMT2 UBE2J1

Column: 41467_2025_62756_MOESM4_ESM.xlsx-HDBP-sites_in_LDBP_samples-Unnamed_1
Genes (8): EIF3H HSPD1 ITIH3 MAD2L1BP POLA1 PYCR2 SHMT2 UBE2J1

Column: 41467_2025_62756_MOESM4_ESM.xlsx-HDBP-peptides_in_HDBP_samples-Unnamed_1
Genes (472): AARS2 AASS ABAT ABCB10 ABCB7 ABHD10 ABHD11 ACAA2 ACAD10 ACAD8 ACAD9 ACADM ACADSB ACADVL ACAT1 ACO2 ACOT1 ACOT9 ACSF2 ACSF3 ACSS1 ACSS3 ACTG1 ACTN4 ADPRS AFG3L2 AK3 AK4 AKR7L ALAS1 ALDH18A1 ALDH1B1 ALDH2 ALDH4A1 ALDH5A1 ALDH7A1 ANGEL2 ANKS4B ARG2 ATAD3A ATP1A1 ATP5F1A ATP5F1B ATP5F1C ATP5F1D ATP5IF1 ATP5ME ATP5MG ATP5MK ATP5PB ATP5PD ATP5PF ATP5PO ATPAF1 ATPAF2 BAG6 BCKDHA BCKDHB BCKDK BCS1L BLTP3B BPHL BRPF3 C1QBP CARS2 CBR4 CCDC51 CDK5RAP1 CHCHD1 CISD3 CLPP CLPX COASY COQ3 COQ5 COQ8A COQ8B COX4I1 COX5A COX5B COX7A2L COX7C CPNE3 CPS1 CPT2 CRAT CRYZ CS CUTA CYC1 CYP51A1 CYP7B1 D2HGDH DAP3 DARS2 DBT DGUOK DHRS2 DHTKD1 DHX30 DLAT DLD DLST DMAC2 DMAC2L DNAH17 DNAJA3 DRC7 DTYMK EARS2 ECH1 ECHDC1 ECHS1 ECI2 EIF4A1 EIF5A ELAC2 ERAL1 ERH ETFA ETFB ETFRF1 ETHE1 FAHD1 FAM162A FASTKD2 FASTKD4 FASTKD5 FDPS FDX1 FDX2 FDXR FECH FH FHIT FKBP4 FLAD1 FMC1 FOXRED1 FXN GADD45GIP1 GARS1 GATC GATD3 GCDH GCSH GFM1 GFM2 GLDC GLRX2 GLRX5 GLS GLUD1 GOT2 GPX1 GRPEL1 GRSF1 GSR GTPBP10 GUK1 H4C1 HADH HADHA HADHB HDHD3 HDHD5 HINT2 HNRNPA1 HNRNPA2B1 HNRNPK HSD17B10 HSDL2 HSP90AA1 HSPA1B HSPA9 HSPD1 HSPE1 IARS2 IDE IDH2 IDH3A IDH3B IDH3G IDI1 IMMT ISCU ISOC2 IVD KARS1 KGD4 KIF20B L2HGDH LAP3 LARS2 LDHA LETM1 LIAS LONP1 LRPPRC LYRM2 LYRM7 MACROD1 MALSU1 MARS2 MCAT MCCC2 MCU MCUB MDH2 ME2 METTL15 METTL17 METTL6 METTL9 MGME1 MIEF1 MIPEP MMAB MMUT MPC2 MPST MRM3 MRPL1 MRPL10 MRPL11 MRPL12 MRPL13 MRPL14 MRPL15 MRPL16 MRPL19 MRPL2 MRPL20 MRPL21 MRPL22 MRPL24 MRPL28 MRPL3 MRPL30 MRPL32 MRPL33 MRPL34 MRPL36 MRPL37 MRPL38 MRPL39 MRPL4 MRPL40 MRPL41 MRPL42 MRPL45 MRPL46 MRPL49 MRPL52 MRPL54 MRPL55 MRPL9 MRPS10 MRPS11 MRPS12 MRPS15 MRPS16 MRPS17 MRPS18A MRPS18B MRPS18C MRPS22 MRPS24 MRPS26 MRPS27 MRPS28 MRPS30 MRPS31 MRPS34 MRPS35 MRPS5 MRPS6 MRPS7 MRPS9 MRS2 MSRB2 MT-ATP8 MT-CO3 MT-ND1 MTERF2 MTERF3 MTERF4 MTHFD1L MTHFD2 MTIF2 MTIF3 MTNAP1 MTO1 MTPAP MTRF1L NADK2 NCOR1 NDUFA10 NDUFA12 NDUFA2 NDUFA5 NDUFA6 NDUFAB1 NDUFAF1 NDUFAF2 NDUFAF3 NDUFAF4 NDUFAF5 NDUFAF6 NDUFAF7 NDUFB11 NDUFB3 NDUFB4 NDUFB6 NDUFB8 NDUFB9 NDUFS1 NDUFS2 NDUFS3 NDUFS4 NDUFS6 NDUFS7 NDUFS8 NDUFV1 NDUFV2 NDUFV3 NENF NFS1 NFU1 NGRN NIPSNAP1 NIPSNAP2 NLN NME4 NNT NOA1 NSUN2 NSUN4 NT5DC2 NT5DC3 NTPCR NUBPL NUDT19 NUDT6 NUDT8 NUTM1 OAT OGDH OXA1L OXCT1 PAM16 PAPPA2 PARK7 PARL PARS2 PC PCCB PCLO PDE12 PDHA1 PDHB PDHX PDK1 PDK2 PDK3 PDP1 PDPR PITRM1 PLPBP PMPCA PMPCB PNKD PNPLA8 PNPO PNPT1 POLDIP2 POLG POLRMT PPA2 PPIF PPP2R1A PPTC7 PRDX1 PRDX3 PREPL PRORP PTCD3 PTGES2 PTGR3 PTPMT1 PUS1 PYCR2 QRSL1 QTRT1 RARS2 RBFA RCC1L REXO2 RNF146 ROR1 RPS10 RTN4IP1 SARS2 SDHA SDHAF2 SDHAF3 SDHB SETD2 SHMT2 SLC25A11 SLC25A13 SLC25A20 SLC25A24 SLC25A3 SLC25A32 SLC25A5 SLC30A9 SNX24 SPG7 SPRYD4 SSBP1 STMN4 STOML2 SUCLA2 SUCLG1 SUCLG2 SUPV3L1 TACO1 TAGLN2 TAMM41 TARS2 TFAM TFB2M THNSL1 TIMM44 TIMM50 TIMMDC1 TMCC1 TMEM223 TMEM65 TMEM69 TMEM70 TMLHE TOP1MT TRAP1 TRMT10C TRMT11 TRMT44 TRMU TRUB1 TSFM TST TTN TUBA1C TUFM TXN2 TXNRD2 U2AF1L4 UQCC1 UQCRB UQCRC1 UQCRC2 UQCRFS1 UQCRQ VARS2 VIM VWA8 WARS2 XPNPEP3 YARS2 YWHAE ZC3H14

Column: 41467_2025_62756_MOESM4_ESM.xlsx-HDBP-sites_in_HDBP_samples-Unnamed_1
Genes (455): AARS2 AASS ABAT ABCB10 ABCB7 ABHD10 ABHD11 ACAA2 ACAD10 ACAD8 ACAD9 ACADM ACADSB ACADVL ACAT1 ACO2 ACOT1 ACOT9 ACSF2 ACSF3 ACSS1 ACTG1 ACTN4 ADPRS AFG3L2 AK3 AK4 AKR7L ALAS1 ALDH18A1 ALDH1B1 ALDH2 ALDH4A1 ALDH5A1 ALDH7A1 ANGEL2 ARG2 ATAD3A ATP1A1 ATP5F1A ATP5F1B ATP5F1C ATP5F1D ATP5IF1 ATP5ME ATP5MG ATP5MK ATP5PB ATP5PD ATP5PF ATP5PO ATPAF1 ATPAF2 BAG6 BCKDHA BCKDHB BCKDK BCS1L BPHL BRPF3 C1QBP CARS2 CBR4 CCDC51 CDK5RAP1 CHCHD1 CISD3 CLPP CLPX COASY COQ3 COQ5 COQ8A COQ8B COX4I1 COX5A COX5B COX7A2L COX7C CPNE3 CPS1 CPT2 CRAT CRYZ CS CUTA CYC1 CYP51A1 CYP7B1 D2HGDH DAP3 DARS2 DBT DGUOK DHRS2 DHTKD1 DHX30 DLAT DLD DLST DMAC2 DMAC2L DNAJA3 DRC7 DTYMK EARS2 ECH1 ECHDC1 ECHS1 ECI2 EIF4A1 EIF5A ELAC2 ERAL1 ERH ETFA ETFB ETFRF1 ETHE1 FAHD1 FAM162A FASTKD2 FASTKD4 FASTKD5 FDPS FDX1 FDX2 FDXR FECH FH FHIT FKBP4 FLAD1 FMC1 FOXRED1 FXN GADD45GIP1 GARS1 GATC GATD3 GCDH GCSH GFM1 GFM2 GLDC GLRX2 GLRX5 GLS GLUD1 GOT2 GPX1 GRPEL1 GRSF1 GSR GTPBP10 GUK1 H4C1 HADH HADHA HADHB HDHD3 HDHD5 HINT2 HNRNPA1 HNRNPA2B1 HNRNPK HSD17B10 HSDL2 HSP90AA1 HSPA1B HSPA9 HSPD1 HSPE1 IARS2 IDE IDH2 IDH3A IDH3B IDH3G IDI1 IMMT ISCU ISOC2 IVD KARS1 KGD4 KIF20B L2HGDH LAP3 LARS2 LDHA LETM1 LIAS LONP1 LRPPRC LYRM2 LYRM7 MACROD1 MALSU1 MARS2 MCAT MCCC2 MCU MCUB MDH2 ME2 METTL15 METTL17 METTL6 METTL9 MGME1 MIEF1 MIPEP MMUT MPC2 MPST MRM3 MRPL1 MRPL10 MRPL11 MRPL12 MRPL13 MRPL14 MRPL15 MRPL16 MRPL19 MRPL2 MRPL20 MRPL21 MRPL22 MRPL24 MRPL28 MRPL3 MRPL30 MRPL32 MRPL33 MRPL34 MRPL36 MRPL37 MRPL38 MRPL39 MRPL4 MRPL40 MRPL41 MRPL42 MRPL45 MRPL46 MRPL49 MRPL52 MRPL54 MRPL55 MRPL9 MRPS10 MRPS11 MRPS12 MRPS15 MRPS16 MRPS17 MRPS18A MRPS18B MRPS18C MRPS22 MRPS24 MRPS26 MRPS27 MRPS28 MRPS30 MRPS31 MRPS34 MRPS35 MRPS5 MRPS6 MRPS7 MRPS9 MRS2 MSRB2 MT-ATP8 MT-CO3 MT-ND1 MTERF2 MTERF3 MTERF4 MTHFD1L MTHFD2 MTIF2 MTIF3 MTNAP1 MTO1 MTPAP MTRF1L NADK2 NCOR1 NDUFA10 NDUFA12 NDUFA2 NDUFA5 NDUFA6 NDUFAB1 NDUFAF1 NDUFAF2 NDUFAF3 NDUFAF4 NDUFAF5 NDUFAF6 NDUFAF7 NDUFB11 NDUFB4 NDUFB6 NDUFB8 NDUFB9 NDUFS1 NDUFS2 NDUFS3 NDUFS6 NDUFS7 NDUFS8 NDUFV1 NDUFV2 NDUFV3 NENF NFS1 NFU1 NGRN NIPSNAP1 NIPSNAP2 NLN NME4 NNT NOA1 NSUN2 NSUN4 NT5DC2 NT5DC3 NTPCR NUBPL NUDT19 NUDT6 NUDT8 NUTM1 OAT OGDH OXA1L OXCT1 PAM16 PARK7 PARL PARS2 PC PCCB PDE12 PDHA1 PDHB PDHX PDK1 PDK2 PDK3 PDP1 PDPR PITRM1 PLPBP PMPCA PMPCB PNKD PNPLA8 PNPO PNPT1 POLDIP2 POLG POLRMT PPA2 PPIF PPP2R1A PPTC7 PRDX3 PREPL PRORP PTCD3 PTGES2 PTGR3 PTPMT1 PUS1 PYCR2 QRSL1 QTRT1 RARS2 RBFA RCC1L REXO2 RPS10 RTN4IP1 SARS2 SDHA SDHAF2 SDHAF3 SDHB SETD2 SHMT2 SLC25A11 SLC25A13 SLC25A20 SLC25A24 SLC25A3 SLC25A32 SLC25A5 SLC30A9 SNX24 SPG7 SPRYD4 SSBP1 STOML2 SUCLA2 SUCLG1 SUCLG2 SUPV3L1 TACO1 TAGLN2 TAMM41 TARS2 TFAM TFB2M THNSL1 TIMM44 TIMM50 TIMMDC1 TMEM223 TMEM65 TMEM69 TMEM70 TMLHE TOP1MT TRAP1 TRMT10C TRMU TRUB1 TSFM TST TUBA1C TUFM TXN2 TXNRD2 U2AF1L4 UQCC1 UQCRB UQCRC1 UQCRC2 UQCRFS1 UQCRQ VARS2 VIM VWA8 WARS2 XPNPEP3 YARS2 YWHAE ZC3H14

Column: 41467_2025_62756_MOESM4_ESM.xlsx-LDBP-peptides_in_HDBP_samples-Unnamed_1
Genes (13): BLTP3B FGD4 IDH3B NPR1 POGLUT1 RNF146 ROR1 TBC1D31 TECTA TMCC1 TRAPPC4 TTN UBA6

Column: 41467_2025_62756_MOESM4_ESM.xlsx-LDBP-sites_in_HDBP_samples-Unnamed_1
Genes (11): FGD4 IDH3B NPR1 POGLUT1 RNF146 TBC1D31 TECTA TMCC1 TRAPPC4 TTN UBA6

Column: 41467_2025_62756_MOESM5_ESM.xlsx-Probe_mix_LDBP_and_HDBP-Unnamed_1
Genes (338): AARS2 AASS ABAT ABCB10 ABCB7 ABHD10 ABHD11 ACAA2 ACAD9 ACADM ACADSB ACAT1 ACO2 ACOT9 ACSF2 ACSF3 ACSS1 ACTN4 ADO AFG3L2 AK3 AKAP3 ALAS1 ALDH18A1 ALDH1B1 ALDH2 ALDH7A1 ANO1 ATAD3A ATP1A1 ATP5F1A ATP5F1B ATP5F1C ATP5F1D ATP5IF1 ATP5MG ATP5MK ATP5PB ATP5PD ATP5PF ATP5PO ATPAF1 ATPAF2 BCKDHA BCKDHB BCKDK BCS1L BRPF3 C1QBP CARS2 CBR4 CDK5RAP1 CISD3 CLPX COASY COQ3 COQ5 COQ8A COQ8B COX4I1 COX5A COX5B COX7C CRYZ CS CYC1 CYP51A1 D2HGDH DAP3 DARS2 DBT DGUOK DHRS2 DHTKD1 DHX30 DLAT DLD DMAC2 DMAC2L DNAJA3 DTYMK EARS2 ECH1 ECHDC1 ECHS1 ECI2 EIF5A ELAC2 ERAL1 ETFA ETFB FAM162A FASTKD2 FASTKD5 FDX1 FDX2 FDXR FECH FH FHIT FLAD1 FLNB FOXRED1 GADD45GIP1 GARS1 GATB GATC GCDH GCSH GFM1 GFM2 GLDC GLS GLUD1 GOT2 GPX1 GRPEL1 GRSF1 GSR H4C1 HADH HADHA HADHB HDHD3 HNRNPA2B1 HNRNPK HSD17B10 HSDL2 HSPA9 HSPD1 HSPE1 IARS2 IDH2 IDH3A IDH3B IDI1 IMMT IPO5 ISCU ISOC2 ITIH3 IVD KARS1 KGD4 L2HGDH LARS2 LDHA LETM1 LIAS LONP1 LRPPRC LYRM7 MALSU1 MCCC2 MCU MDH2 ME2 METTL15 MGME1 MIPEP MMUT MPC2 MPST MRM3 MRPL1 MRPL11 MRPL12 MRPL13 MRPL14 MRPL15 MRPL16 MRPL19 MRPL2 MRPL20 MRPL21 MRPL22 MRPL24 MRPL28 MRPL3 MRPL30 MRPL32 MRPL34 MRPL36 MRPL37 MRPL38 MRPL39 MRPL40 MRPL41 MRPL45 MRPL46 MRPL49 MRPL55 MRPL9 MRPS10 MRPS12 MRPS15 MRPS17 MRPS18B MRPS22 MRPS26 MRPS27 MRPS30 MRPS31 MRPS34 MRPS35 MRPS5 MRPS6 MRPS7 MRPS9 MRS2 MSRB2 MT-ATP8 MT-ND1 MTHFD1L MTHFD2 MTIF2 MTIF3 MTNAP1 MTO1 MTPAP NADK2 NCOR1 NDUFA10 NDUFA12 NDUFA2 NDUFA5 NDUFA7 NDUFAB1 NDUFAF2 NDUFAF3 NDUFAF4 NDUFAF5 NDUFB11 NDUFB6 NDUFB9 NDUFS1 NDUFS2 NDUFS3 NDUFS6 NDUFS7 NDUFS8 NDUFV3 NENF NFS1 NME4 NNT NOA1 NT5DC2 NUBPL NUDT19 NUDT8 NUTM1 OAT OGDH OXA1L OXCT1 PAM16 PARL PC PCCB PDCD5 PDE12 PDHB PDHX PDK1 PDK3 PDPR PITRM1 PMPCA PMPCB PNKD PNPT1 POLG POLRMT PPA2 PPIF PPP2R1A PRDX1 PRDX3 PRORP PTCD3 PTGES2 PTGR3 PYCR2 QRSL1 RARS2 RBFA RBM25 RCC1L REXO2 RTN4IP1 SARS2 SDHA SDHAF3 SDHB SHMT2 SLC25A1 SLC25A11 SLC25A3 SLC25A5 SOD2 SPRYD4 SSBP1 STARD9 STOML2 SUCLA2 SUCLG1 SUCLG2 SUPV3L1 TACO1 TAGLN2 TFAM TFB2M TIMM44 TIMM50 TKT TMEM65 TMEM69 TMLHE TRAP1 TRMT10C TRUB1 TSFM TST TUFM TXN2 TXNRD2 UQCC1 UQCRB UQCRC1 UQCRC2 UQCRFS1 VARS2 VIM VWA8 XPNPEP3 YARS2 YWHAE

Column: 41467_2025_62756_MOESM5_ESM.xlsx-ICAX_LDBP_and_HDBP-Unnamed_1
Genes (341): AARS2 AASS ABAT ABCB10 ABCB7 ABHD10 ABHD11 ACAA2 ACAD10 ACAD9 ACADM ACADS ACADSB ACADVL ACAT1 ACO2 ACOT1 ACOT9 ACSF2 ACSF3 ACSS1 ACTG1 ACTN4 AK3 ALAS1 ALDH18A1 ALDH1B1 ALDH2 ALDH5A1 ALDH7A1 ARG2 ATAD3A ATP5F1A ATP5F1B ATP5F1C ATP5F1D ATP5IF1 ATP5MG ATP5MK ATP5PB ATP5PD ATP5PF ATP5PO ATP6V1H ATPAF1 ATPAF2 BCAT2 BCKDHA BCKDK BCS1L C1QBP CARS2 CDK5RAP1 CISD3 CLPX COASY COQ3 COQ5 COQ8A COQ8B COX4I1 COX5A COX5B COX7A2L COX7C CPD CRYZ CS CYC1 CYP51A1 D2HGDH DAP3 DARS2 DBT DGUOK DHTKD1 DHX30 DLAT DLD DMAC2 DMAC2L DNAJA3 DRC7 DTYMK EARS2 ECH1 ECHDC1 ECHS1 ECI1 ECI2 EEF1A1 EIF5A ELAC2 ERAL1 ETFA ETFB FAM162A FASTKD2 FASTKD5 FDPS FDX1 FDX2 FDXR FECH FH FLAD1 FOXRED1 FXN GADD45GIP1 GARS1 GATB GATC GATD3 GCDH GCSH GFM1 GFM2 GLDC GLS GLUD1 GOT2 GPX1 GRPEL1 GRSF1 GSR H2BC9 H4C1 HADH HADHA HADHB HARS2 HDHD3 HNRNPA2B1 HNRNPK HSD17B10 HSDL2 HSPA1B HSPA9 HSPD1 HSPE1 IARS2 IDH2 IDH3A IDH3B IDH3G IDI1 IMMT ISCU ISOC2 IVD KARS1 KGD4 L2HGDH LARS2 LDHA LETM1 LONP1 LRPPRC LYRM7 MACROD1 MALSU1 MARS2 MCCC2 MCU MCUB MDH2 ME2 METTL15 MGME1 MIPEP MMUT MPC2 MPST MRM3 MRPL1 MRPL10 MRPL12 MRPL13 MRPL14 MRPL15 MRPL16 MRPL19 MRPL2 MRPL20 MRPL22 MRPL24 MRPL28 MRPL32 MRPL33 MRPL34 MRPL37 MRPL38 MRPL39 MRPL4 MRPL40 MRPL41 MRPL45 MRPL46 MRPL49 MRPL55 MRPL9 MRPS10 MRPS11 MRPS17 MRPS18B MRPS22 MRPS25 MRPS26 MRPS27 MRPS28 MRPS30 MRPS31 MRPS34 MRPS35 MRPS5 MRPS6 MRPS7 MRPS9 MRS2 MSRB2 MT-ATP8 MT-ND1 MTHFD1L MTHFD2 MTNAP1 MTPAP NADK2 NDUFA10 NDUFA12 NDUFA2 NDUFA5 NDUFA6 NDUFA7 NDUFAB1 NDUFAF1 NDUFAF2 NDUFAF3 NDUFAF4 NDUFAF5 NDUFB4 NDUFB6 NDUFB9 NDUFS1 NDUFS2 NDUFS3 NDUFS6 NDUFS7 NDUFS8 NDUFV3 NFS1 NIPSNAP1 NME4 NNT NOA1 NT5DC2 NTPCR NUBPL NUDT19 OAT OGDH OXA1L OXCT1 PAM16 PARL PC PCCB PDHA1 PDHB PDHX PDK1 PDK3 PDPR PITRM1 PMPCA PMPCB PNKD PNPT1 POLDIP2 POLG POLRMT PPA2 PPIF PRDX3 PREPL PRORP PTCD3 PTGES2 PTGR3 PTPMT1 PYCR2 QRSL1 RARS2 RCC1L REXO2 RTN4IP1 SARS2 SDHA SDHAF3 SDHB SHMT2 SLC25A1 SLC25A11 SLC25A3 SLC25A5 SLC30A9 SPRYD4 SSBP1 STARD9 STOML2 SUCLA2 SUCLG1 SUCLG2 SUPV3L1 TACO1 TAGLN2 TFAM TFB2M TIMM44 TIMM50 TMEM65 TMEM69 TMLHE TOP3A TRAP1 TRMT10C TRMU TRUB1 TSFM TST TUBA1C TUFM TXN2 TXNRD2 U2AF1L4 UQCC1 UQCRB UQCRC1 UQCRC2 UQCRFS1 VARS2 VWA8

Column: 41467_2025_62756_MOESM6_ESM.xlsx-LFQ_LDBP-modified_proteins-Unnamed_1
Genes (496): AADAC AARS2 AASS ABAT ABCB10 ABCB7 ABHD10 ABHD11 ACAA2 ACAD10 ACAD8 ACAD9 ACADM ACADSB ACADVL ACAT1 ACO2 ACOT1 ACOT9 ACSF2 ACSF3 ACSS1 ACSS3 ACTG1 ACTN4 ADO ADPRS AFG3L2 AGBL3 AK3 AK4 AKR7L ALAS1 ALDH18A1 ALDH1B1 ALDH2 ALDH4A1 ALDH5A1 ALDH7A1 ALKBH1 ANGEL2 ANXA2 ARG2 ARL2 ATAD3A ATP1A1 ATP5F1A ATP5F1B ATP5F1C ATP5F1D ATP5IF1 ATP5ME ATP5MG ATP5MK ATP5PB ATP5PD ATP5PF ATP5PO ATP6V1H ATPAF1 ATPAF2 BAG6 BCAT2 BCKDHA BCKDHB BCKDK BCS1L BPHL BRPF3 C1QBP C8orf82 CACNG4 CARS2 CBR4 CCDC51 CDK5RAP1 CHCHD1 CISD3 CLPP CLPX COASY COQ3 COQ5 COQ8A COQ8B COX4I1 COX5A COX5B COX7A2L COX7C CPNE3 CPS1 CPT2 CRAT CRIP2 CRYZ CS CUTA CYC1 CYP51A1 CYP7B1 D2HGDH DAP3 DARS2 DBT DGUOK DHRS2 DHTKD1 DHX30 DLAT DLD DLST DMAC2 DMAC2L DNAJA3 DRC7 DTYMK EARS2 ECH1 ECHDC1 ECHS1 ECI2 EIF4A1 EIF5A ELAC2 ERAL1 ERH ETFA ETFB ETFRF1 ETHE1 FAHD1 FAM162A FARS2 FASTKD2 FASTKD4 FASTKD5 FDPS FDX1 FDX2 FDXR FECH FH FHIT FLAD1 FOXRED1 GADD45GIP1 GARS1 GATC GATD3 GCDH GCSH GFM1 GFM2 GLDC GLRX2 GLRX5 GLS GLUD1 GOT2 GPX1 GRIPAP1 GRPEL1 GRSF1 GSR GSTO1 GTPBP8 GUF1 GUK1 H2BC15 H4C1 HADH HADHA HADHB HAGH HARS2 HDHD3 HDHD5 HINT2 HMGCL HNRNPA1 HNRNPA2B1 HNRNPK HSD17B10 HSDL2 HSP90AA1 HSPA1A HSPA9 HSPD1 HSPE1 IARS2 IDH2 IDH3A IDH3B IDH3G IMMT ISCU ISOC2 IVD KARS1 KEAP1 KGD4 KIF20B L2HGDH LAP3 LARS2 LDHA LETM1 LIAS LONP1 LRPPRC LRRC10B LYRM2 LYRM7 MACROD1 MALSU1 MARS2 MBOAT1 MCAT MCCC2 MCU MCUB MDH2 ME2 METTL15 METTL17 METTL9 MFAP2 MGME1 MIEF1 MIPEP MMAB MMUT MPC2 MPST MRM3 MRPL1 MRPL10 MRPL11 MRPL12 MRPL13 MRPL14 MRPL15 MRPL16 MRPL19 MRPL2 MRPL20 MRPL21 MRPL22 MRPL23 MRPL24 MRPL27 MRPL28 MRPL3 MRPL30 MRPL32 MRPL33 MRPL34 MRPL35 MRPL36 MRPL37 MRPL38 MRPL39 MRPL4 MRPL40 MRPL41 MRPL44 MRPL45 MRPL46 MRPL49 MRPL52 MRPL54 MRPL55 MRPL9 MRPS10 MRPS11 MRPS12 MRPS15 MRPS16 MRPS17 MRPS18B MRPS18C MRPS2 MRPS22 MRPS23 MRPS24 MRPS25 MRPS26 MRPS27 MRPS28 MRPS30 MRPS31 MRPS34 MRPS35 MRPS5 MRPS6 MRPS7 MRPS9 MRS2 MSRB2 MT-ATP8 MT-CO1 MT-CO3 MT-ND1 MTERF3 MTERF4 MTHFD1L MTHFD2 MTIF2 MTIF3 MTNAP1 MTO1 MTPAP MTRES1 MTRF1L MTRFR MUC19 NAALAD2 NADK2 NDUFA10 NDUFA12 NDUFA2 NDUFA5 NDUFA6 NDUFA7 NDUFAB1 NDUFAF1 NDUFAF2 NDUFAF3 NDUFAF4 NDUFAF5 NDUFAF6 NDUFB11 NDUFB4 NDUFB6 NDUFB9 NDUFS1 NDUFS2 NDUFS3 NDUFS4 NDUFS6 NDUFS7 NDUFS8 NDUFV1 NDUFV2 NDUFV3 NENF NEXN NFS1 NFU1 NGRN NIPSNAP1 NIPSNAP2 NLN NME4 NNT NOA1 NSUN2 NSUN4 NT5DC2 NT5DC3 NTPCR NUB1 NUBPL NUDT1 NUDT19 NUDT6 NUDT8 OAT OGDH OSGEPL1 OXA1L OXCT1 OXSM PAM16 PARK7 PARL PARS2 PC PCCB PDE12 PDHA1 PDHB PDHX PDK1 PDK2 PDK3 PDP1 PDPR PITRM1 PLAGL1 PLPBP PMPCA PMPCB PNKD PNPO PNPT1 POLA1 POLDIP2 POLG POLRMT PPA2 PPIF PPP2R1A PPTC7 PRDX1 PRDX3 PREPL PRORP PTCD3 PTGES2 PTGR3 PTPMT1 PUS1 PYCR2 QTRT1 RARS2 RBFA RBMXL3 RCC1L REXO2 RHOA RPGRIP1L RPS10 RPUSD3 RTN4IP1 RUFY2 SARS2 SCO2 SDHA SDHAF2 SDHAF3 SDHB SETX SHMT2 SLC25A1 SLC25A11 SLC25A13 SLC25A16 SLC25A20 SLC25A22 SLC25A24 SLC25A3 SLC25A32 SLC25A5 SLC30A9 SOD2 SPG7 SPRYD4 SSBP1 STOML2 SUCLA2 SUCLG1 SUCLG2 SUPV3L1 TACO1 TAGLN2 TAMM41 TARS2 TFAM TFB2M THNSL1 TIMM44 TIMM50 TIMMDC1 TMEM65 TMEM70 TMLHE TOP1MT TRAP1 TRIT1 TRMT1 TRMT10C TRMT11 TRUB1 TSFM TST TTN TUBA4A TUFM TXN2 TXNRD2 U2AF1L4 UQCC1 UQCRB UQCRC1 UQCRC2 UQCRFS1 UQCRQ URB2 VARS2 VIM VWA8 WARS2 XPNPEP3 YARS2
